Paper: PMC11010010
Gene lists read by software from the paper's tables and supplementary files (Rummagene). Names were converted to human gene symbols, whatever the organism studied; row order is not kept.

Column: JAH3-13-e033154-s001.pdf-3-Search
Genes (11): FAU, HTR1E, RPS20, RPS21, RPS23, RPS24, RPS25, RPS26, RPS27, RPS28, RPS29
